Paper: PMC10196039
Source: Rummagene, which extracts columns of genes from supplementary tables. Genes are given as human symbols even where the study used another organism, and not in the table's order.

Column: Table1.DOCX-0-Genes
Caption: Click here for additional data file
Genes (33): AIM2 CASP1 CASP3 CASP4 CASP5 CASP6 CASP8 CASP9 ELANE GPX4 GSDMA GSDMB GSDMC GSDMD GSDME IL18 IL1B IL6 NLRC4 NLRP1 NLRP2 NLRP3 NLRP6 NLRP7 NOD1 NOD2 PJVK PLCG1 PRKACA PYCARD SCAF11 TIRAP TNF
